Gene lists read by software from the paper's tables and supplementary files (Rummagene). Names were converted to human gene symbols, whatever the organism studied; row order is not kept.

Genes (7): KRT13, VIM, PPFIA1, KRT4, KRT1, MMP13, KRT10
Column: srep24486.nxml--Gene
Caption: expression by microarray analysis. Interestingly, liprin-α1 knockdown altered the gene expression levels of VIM (**Table 2**)  Differential expression of genes related to intermediate filaments and extracellular matrix in UT-SCC-24B cells with PPFIA1 knockdownVIMKRT4KRT10MMP13PPFIA1KRT13KRT1

Paper: PMC4830931
